Paper: PMC7674491
Source: Rummagene, which extracts columns of genes from supplementary tables. Genes are given as human symbols even where the study used another organism, and not in the table's order.

Column: 41467_2020_19704_MOESM4_ESM.xlsx-Figure_1A-Gene_symbol
Genes (18): PPP2R2C PPP2R5B PPP2R5A PPP2R2B PPP2CB STRN STRN3 PPP2R3C PPP2R1B PPP2R5E PPP2R3B PPP2CA PPP2R2A PPP2R2D PPP2R3A PPP2R5C PPP2R5D PPP2R1A

Column: 41467_2020_19704_MOESM4_ESM.xlsx-Figure_S1A-Gene_symbol
Genes (7): PPP2R1B STRN PPP2R2D PPP2R5A PPP2R5D PPP2R2A PPP2R2B
